Paper: PMC9892968
Source: Rummagene, which extracts columns of genes from supplementary tables. Genes are given as human symbols even where the study used another organism, and not in the table's order.

Column: mco-18-02-02609.nxml--Protein_biomarker
Caption: more of these proteins has been revealed to considerably increase their sensitivity and specificity (**Table II**)  Circulating proteins as potential biomarkers for cervical cancerSCC-ACEACA-125YKL-40HMGB1TKTFGAAPOA1CTHRC1M-CSFVEGFACTN4PIGFVEGFR1
Genes (10): ACTN4, APOA1, CHI3L1, CTHRC1, FGA, FLT1, HMGB1, PIGF, TKT, VEGFA
